Paper: PMC5462348
Source: Rummagene, which extracts columns of genes from supplementary tables. Genes are given as human symbols even where the study used another organism, and not in the table's order.

Column: pone.0178450.s003.docx-0-Gene
Caption: using Primer3Plus (http://www.bioinformatics.nl/cgi-bin/primer3plus/primer3plus.cgi). A full list of primers can be found in supplementary information (**S3 Table**)  Primer sequences.(DOCX)  Click here for additional data file
Genes (25): MUTYH, REC8, ERCC6, AXIN1, RAD1, RAD51D, RECQL, NBN, PMS2, TP53I3, PALB2, POLK, ATM, POLQ, MCM4, PALLD, BRCA2, BRCA1, RAD52, CHEK2, CHEK1, FANCM, BUB1B, HMMR, MSH6
